Source: Rummagene, which extracts columns of genes from supplementary tables. Genes are given as human symbols even where the study used another organism, and not in the table's order.

Genes (8): C12orf57 C2 C3 C4A C5 C6 C7 C9
Column: Data_Sheet_1.docx-0-Chain_Length; Data_Sheet_1.docx-1-W_O_Emulsionsa_with_Different_Carbon_Chain-Length_Cn_Organic_Acids
Caption: growth of Salmonella was not influenced by BODIPY and DMSO at the specified concentrations (**Supplementary Figure S1**)  Click here for additional data file

Paper: PMC10291884
